Source: Rummagene, which extracts columns of genes from supplementary tables. Genes are given as human symbols even where the study used another organism, and not in the table's order.

Genes (6): IL6, BGLAP, IL10, CCL5, GAPDH, IL1B
Column: 41598_2022_5207_MOESM1_ESM.docx-1-Target
Caption: purity > 90% and d50 = 3.73 µm. For other materials, see Supplementary Information **S1**  Supplementary Information 1

Paper: PMC8837663
